Paper: PMC6642488
Source: Rummagene, which extracts columns of genes from supplementary tables. Genes are given as human symbols even where the study used another organism, and not in the table's order.

Column: 12864_2019_5951_MOESM11_ESM.xlsx-CASSETTE-PHYLUM-Table
Caption: related to the phylum classification of their source organisms (p-value < 2.2e-16) (Additional file **11**)  Table S6. Result of chi-square test. URL: http://cgm.sjtu.edu.cn/index/pub/software/MetaCSST/supplementary/Supplementary_Table_6.xlsx (XLSX 10 kb)
Genes (6): BAG6 C6orf47 CLIC1 GPANK1 MSH5 PRB3

Column: 12864_2019_5951_MOESM11_ESM.xlsx-Chi-square-Unnamed_0
Genes (6): BAG6 BCR C6orf47 CLIC1 GPANK1 MSH5
